Source: Rummagene, which extracts columns of genes from supplementary tables. Genes are given as human symbols even where the study used another organism, and not in the table's order.

Genes (5): TET2, GATA4, GATA6, TET3, TET1
Column: v1.xml-Table_1-Gene

Paper: PMC4127112
